Paper: PMC9455980
Source: Rummagene, which extracts columns of genes from supplementary tables. Genes are given as human symbols even where the study used another organism, and not in the table's order.

Column: ijms-23-09610.nxml--Gene_Name
Caption: reactions containing 2 μL of the diluted sample cDNA, 250 nM of appropriate primers (**Table 2**)  Primers used in the quantitative real-time PCR reactionsBRCC3CUL5DCAF2DCAF13DDB1RNF4RNF8RNF20RNF40RNF114RNF126RNF168RNF169UBE2NUSP4USP7USP11USP16USP34OTUB1OTUB2BAP1PIAS1PIAS2PIAS4CBX4UBA2UBC9SENP2SENP7RAD51BRCA1KU70KU80EIF1AXKDM5BH2A
Genes (36): XRCC6, BAP1, RNF169, RNF168, UBE2N, RNF114, BRCA1, XRCC5, OTUB2, EIF1AX, USP16, UBE2I, PIAS4, PIAS2, RAD51, RNF8, DCAF13, UBA2, USP11, OTUB1, RNF126, USP4, PIAS1, DTL, KDM5B, USP7, CBX4, USP34, RNF4, RNF40, RNF20, BRCC3, SENP7, DDB1, CUL5, SENP2
